Paper: PMC7930269
Gene lists read by software from the paper's tables and supplementary files (Rummagene). Names were converted to human gene symbols, whatever the organism studied; row order is not kept.

Column: 41598_2021_Article_84257.nxml--C1
Caption: (EL)” and Table 4 shows the associated intuitionistic fuzzy sets for each term. Table **5**  Performance of alternatives according to the decision-makerMELLVHMLEHH
Genes (5): FUT1, THPO, MLC1, SLC7A4, LIPG
